Paper: PMC8837546
Source: Rummagene, which extracts columns of genes from supplementary tables. Genes are given as human symbols even where the study used another organism, and not in the table's order.

Column: 41588_2021_1005_MOESM4_ESM.xlsx-Supplementary_Table_7-Unnamed_7
Caption: of 2,658 whole-genome sequenced cancers. We resampled a tumor’s observed mutations, preserving mutational signature exposures**1**  Supplementary Tables 1–7
Genes (8): ASXL2, CDH11, CDKN2A, ERBB4, KNSTRN, MAP2K4, PIK3CA, PREX2
